Paper: PMC4881047
Source: Rummagene, which extracts columns of genes from supplementary tables. Genes are given as human symbols even where the study used another organism, and not in the table's order.

Column: srep26419-s4.xls-Sheet1-QuantiTect_Primer_Assays_Qiagen
Caption: Supplementary Dataset 3
Genes (12): AMBN, COL5A2, EDIL3, EMP1, GAPDH, ITPRIP, KCTD12, MT1X, NEDD9, RGS16, SLC2A3, WNT16
